Gene lists read by software from the paper's tables and supplementary files (Rummagene). Names were converted to human gene symbols, whatever the organism studied; row order is not kept.

Genes (85): NPC2, UCHL5, PRKAR2B, GADD45A, SMPDL3A, NDUFA10, GP1BB, NR2E1, NFIX, FCER2, SPAG6, PPP1R13B, PRKCSH, HBS1L, HMGN2, UTP20, USP32, COX4I1, PPA2, RPS19, MRPS27, INHBB, CPN2, TMED1, GRK5, INTS12, EREG, STC2, TUBB3, EZH2, PAXBP1, GMPPA, KATNB1, KDM5B, MRPS35, RPL35A, PGS1, MRPS31, RCBTB1, LEF1, TNS3, NIPSNAP1, USP15, POMT1, PTGDS, PLIN2, KLF6, RANBP2, PPIB, LMO1, RBM14, PAX3, LSR, PEX14, TIPIN, PBRM1, NR4A3, TOM1, RRN3, LIN7C, UBP1, KRT5, NFATC4, GFRA1, IRF7, GNE, HNF4A, ZNF638, RAB11FIP1, PFDN4, WASHC4, SERPINA10, CPVL, MXD1, WWC2, LTBR, PTPRG, CTSE, PVR, FES, EPHA3, SMU1, TARDBP, SERPINA1, P2RX6
Column: srep17386-s2.xls-S4-Unnamed_30
Caption: Supplementary Tables

Genes (82): TFF3, GSTM4, PIP4K2B, PPFIA4, PTPRH, UNG, RAB17, KHDC4, HDAC6, GOT2, FGF12, RNF32, RPLP2, PANK2, CUTA, CTSH, PAX5, XRCC2, NUDCD3, HNRNPH1, CSHL1, LTBP4, FADS1, HOXD10, RAB7A, MRPS34, PDCD11, PCOLCE, TOP2A, HDLBP, STK10, HBD, PPP1R13L, F3, PARK7, MRPS7, KDM4B, NEUROD1, RPS21, TMEM161A, RPL36, YEATS4, PTK2B, P3H1, OGA, STAT2, USP4, LAD1, NSMAF, GMPS, RPN2, ISG15, LEMD3, HNRNPC, TRAK1, MSH3, RFX2, GPD1, STAM, KRT6A, EPS15L1, SRRT, CRIP2, PPIP5K2, SERPINF2, PTRH2, RANBP3, RDH5, LMX1B, PPRC1, OSBP, MBTD1, TBP, SON, PFDN6, KCNC2, VPS4A, PPP2R5D, TYROBP, FGFR1, NR1I3, INHBE
Column: srep17386-s2.xls-S4-Unnamed_31
Caption: Supplementary Tables

Genes (79): S100A3, PPM1D, PFKFB2, GSTO1, NIPBL, MTERF3, MAD1L1, RPS27A, RPL23A, TCP11L1, KEAP1, KLHL12, FUBP1, ERCC4, OLFM1, FLNC, PDE4D, TBX1, ROBO4, VAV1, KLF7, NUP210, TBPL1, GRWD1, TFPI, TAF10, MSL3, MRPL58, KATNIP, HBP1, SERF2, HIBCH, ZWILCH, MTERF1, TNFAIP8, RABGGTB, PRR14, RBM19, LZTS1, LAMB3, RAB5C, CEP170B, KRT6B, PRR11, CYB5A, SEC62, ZFR, LSP1, RPL36A, NKX2-2, DAPK1, LPAR3, RRS1, POLDIP2, PTPRB, TRMT1, HEATR3, GNB1, LIMA1, RAB26, WBP4, PVR, MZT2B, PNP, TADA3, PCGF1, HTR1B, CSF2, GNPAT, RANBP1, CSPG4, HIF1A, PAX6, RASGRP3, FLT3LG, WHR1, PPP1R8, PDCD4, WDR48
Column: srep17386-s2.xls-S4-Unnamed_32
Caption: Supplementary Tables

Genes (77): NAMPT, PPP1R15A, LIMS1, GOLGA2, ZNF207, H1-3, PRKAA1, GINS3, LAMC2, SEC31A, MECOM, NLE1, RPS28, LY6E, TCP1, HLTF, DHFR, SECISBP2, PDLIM3, FRS3, TAF13, RPL36, LBR, PNO1, WDR70, NHERF1, HPS5, LDB1, TJAP1, RAB3A, FRYL, MYF6, RRM1, ESRRG, PTMS, RAMP2, MTIF2, HCFC2, CYP4B1, MSTN, PRDM1, MAML3, IKZF5, LRP10, TOP2B, NPTX1, MTG1, MAN1A2, TTC17, HSBP1, RUNX3, NDUFS4, SEC23IP, SAFB2, PPP1R3D, TAOK3, STMN1, SP2, PSME4, HLA-DQA1, ZFAND3, TNFRSF14, ZNHIT2, IL4, DAG1, RCC1, OBSL1, CSTA, KHSRP, RPL36AL, ROS1, HNRNPUL1, PBX1, PTP4A3, SEC62, PDE2A, SFI1
Column: srep17386-s2.xls-S4-Unnamed_33
Caption: Supplementary Tables

Genes (70): HDAC4, SOX4, HSPA4, RPL37A, MX1, RAF1, KHDRBS3, MFN2, PAX2, VDAC3, SSBP1, NFYB, NARF, PBX2, TUBB, RFX7, FST, IPO7, LCN2, DOK5, RAB3IL1, USP9X, PDE4A, MYL6, HOXC4, SUN1, SIX1, MAP2K7, MLH3, SPAG8, IRX4, TNFRSF1B, PCF11, HACD3, CTSB, SLC18A2, TAF5, S100A11, RUSC1, MRPS14, RBBP4, LMCD1, RPS29, RECQL5, UBA52, TEAD4, SLC6A9, CYP51A1, RAPGEF5, PDHB, FYN, PTGS2, RER1, PAIP2B, SELL, MATN4, IFNAR1, GTF3C2, PPID, IRF4, HAS1, SMC3, HMOX2, MBTPS1, RABGAP1L, PECR, SMARCD2, LGALS9, F2RL3, MTPAP
Column: srep17386-s2.xls-S4-Unnamed_34
Caption: Supplementary Tables

Genes (72): MAP3K11, RASIP1, VTN, SNUPN, SPATA2, LAMA4, HPS1, TGFBR2, LIMK1, SYNE2, NOC4L, MAP2K2, MED25, TAF6, RGS3, PDZK1IP1, NECAP2, NHP2, PTPRJ, PDE5A, IL10, SLC1A1, RNH1, NXF3, RAB4A, TJAP1, DYNLL1, LOX, SPAG9, H2AZ1, ZNF76, REPIN1, TAGLN2, MSX2, PER3, HSPE1, PDK2, USE1, MARK2, PPFIA4, GIP, PRAME, DSC1, RFX1, PBX3, SAE1, RHOT2, PTP4A1, RGS9, GCDH, SMNDC1, KHDRBS2, CTSF, PI3, MMUT, DAAM2, WTAP, KCTD3, RPS9, MX2, MCFD2, SS18, SH2B1, RPL4, MKS1, HDAC7, GAD1, RNFT1, SLAMF1, INO80B, TRAF3IP3, HLCS
Column: srep17386-s2.xls-S4-Unnamed_35
Caption: Supplementary Tables

Genes (70): SH2B2, USF2, KAT5, IFI16, SS18L1, SRP19, MED17, MEGF8, DSG3, TNNT2, TRAM1, S100A13, SBNO2, KLHL22, RPL5, GGCX, KHK, PIGP, DYNLRB1, SP140, NRDC, PUF60, PDS5B, MCOLN1, HIC1, WBP4, NOS3, TAT, RNF138, SDHA, MTCH1, ROCK2, SCN8A, MAGEB2, RHD, GNA13, WDR18, PITX1, TALDO1, PKP3, OLIG2, SDF4, RGS5, MARCHF2, CTSS, NDUFA8, SCEL, DES, PPIC, HYI, RCAN1, GNS, SPG7, RAB4B, IL12RB1, NEDD8, PINK1, DRC9, LY6D, HDGF, RPN2, TRIM24, ST3GAL2, MAPK8IP1, NOL3, TAF6L, TBC1D15, MT1G, LOXL1, PHC3
Column: srep17386-s2.xls-S4-Unnamed_36
Caption: Supplementary Tables

Genes (69): TARS1, SPIB, MGA, HMGA1, PARP12, TBC1D2B, OXA1L, KLHDC10, STK16, LXN, SNX19, RREB1, SEC61B, NPRL3, MMP24, MDH2, MAP3K10, SH2B2, PDHA1, SEPTIN9, PRRC1, PEX13, S100A10, TROAP, MARCHF7, PLEKHJ1, IREB2, SUPT4H1, WDR4, GNG4, RUFY3, MYH14, TFR2, PARP4, PKNOX1, TANC2, MAPK8IP2, MAFK, KLHL20, DUOX2, ZNF556, GPX1, RGS1, S1PR1, STAU1, NDUFAF1, KLK5, SEC61A1, PKP1, DFFB, RPL6, TDG, DAB2, GINS4, VPS4B, NEDD4, MT2A, THAP4, IL1R2, SIK1, ZFC3H1, RNF185, POU2F3, RAB6A, IL33R, ERAP1, SH3BP2, H2BC11, SORBS3
Column: srep17386-s2.xls-S4-Unnamed_37
Caption: Supplementary Tables

Genes (67): PRDX2, TIAL1, SERPINB3, MAPK1IP1L, TNNT2, ZFP36L2, IL24, GMDS, PABPN1, ST6GAL1, KLK7, FGD2, KLK10, SIPA1L3, MARF1, HNRNPF, PIK3CG, TNNI3, NDUFAF3, SERPINE2, NFKB2, MTMR4, MLX, TRAPPC3, METAP1, SKAP1, PSMD9, XPO6, SIRT3, KLHDC2, PTEN, SHMT2, SLC25A11, RAB7A, STX16, PLSCR1, RPL7, WDR11, TINAGL1, KDM5A, OSBPL9, DHCR24, PFDN1, SCG3, SGTA, ESF1, SAP30L, MAP2K1, RGS2, POU2F1, ZNF35, SLC16A1, NF1, TEX2, PPCDC, SYF2, GRIN2A, GRB2, DOCK10, MEX3D, JPT1, NTHL1, CAVIN2, TFRC, TNNT3, MED28, MMP10
Column: srep17386-s2.xls-S4-Unnamed_38
Caption: Supplementary Tables

Genes (64): SLC12A4, ZNF107, DMBT1, GSN, MAVS, FKBP8, ORAI2, NDUFS2, UNC13A, RPL7A, KRT1, SELENOP, MMP16, PRKCI, KIF3A, HNF1B, NDE1, ZNF212, HNRNPUL2, SORBS2, GNG12, PFDN4, XDH, PKN1, TNPO2, UBL5, SGCD, NELFCD, MN1, TRAF6, MAP7D1, TRIP6, LAMA4, TMEM160, SLC22A5, MMP1, PLXND1, SLC3A2, SERPINB5, EHD1, FHIT, SOD2, SPATS2L, NFKBIL1, GRPR, RNF139, RAB33B, REV1, KPTN, RABIF, MFAP1, STK24, SHARPIN, RABAC1, POU3F2, MDC1, ZDHHC6, WDR77, TP63, PAPOLA, PLEKHM2, SLC25A20, KCNE1, OGDH
Column: srep17386-s2.xls-S4-Unnamed_39
Caption: Supplementary Tables

Genes (62): OPA1, GYPA, FRYL, SRP54, MLH1, RABGGTA, TRAFD1, SIRT6, UQCC1, NOC3L, HOXB3, PARP2, RABGGTB, EHBP1, POLA1, TRAPPC10, STK25, TOP1, EMP3, GRK6, NOL10, MRPS33, RRAGC, WDR76, SPINT1, PRRX1, PIK3R3, SCN3A, NDUFS3, ST13, NAB1, MRC2, MAST3, PML, TRIM29, SLC25A36, NDRG1, KRT15, PLD1, SLC7A6, RHOB, YARS1, HAAO, KLF9, SPR, ZBTB24, MAD2L1BP, PARN, MPHOSPH8, STRADA, FOXE1, TP73, RANBP6, SIGLEC6, KLF15, SIN3B, SPHK2, RPL8, LUZP2, HSPA1A, MBL2, SLC7A5
Column: srep17386-s2.xls-S4-Unnamed_40
Caption: Supplementary Tables

Genes (61): SLC6A5, SIRT1, MGLL, SCN3B, NCBP1, SYP, RBM28, UCKL1, ITPRID2, PKNOX1, SNRK, SEMA3E, TRA2A, TRIP10, MRTO4, ZBTB17, SPOP, RALGAPA1, MLF2, HAND1, NDUFS7, ETS2, SLC7A8, SOX1, RNF4, RRAGD, NGRN, STT3A, NBL1, RPL9, RALA, MYD88, GAS2, FXYD7, HSPD1, PDCD1, ZNF136, SYK, HEXB, XPOT, FMNL1, SPRR1B, POP4, LHX2, VPS26A, PAPPA, TTLL5, MYH8, NGFR, LNPEP, PEG10, STK11, HEXA, RPS6KC1, NUP133, PPP1CB, KRAS, TRMT112, MSH2, PDK1, HOXD13
Column: srep17386-s2.xls-S4-Unnamed_41
Caption: Supplementary Tables

Genes (59): KRT18, SRPRB, IDUA, SHOX2, PAX8, YTHDF1, ZNF593, TLE4, DRC9, PRKAB1, GABRA1, SSTR1, PPP2CA, SLC39A1, TRAF3IP3, PSME3IP1, MSH4, PMF1, LMTK2, PEX14, SPTLC2, KRR1, ZNF165, POLI, WT1, SMARCA1, OSBPL10, OAZ1, TKT, RPLP0, SFXN3, PNN, SSH1, S100A9, NKX2-5, NPR1, FTL, MPHOSPH6, HPS6, NBN, VPS28, MARCHF8, TCEA2, ISG20L2, NCK1, MST1, VAV2, SYNRG, RC3H2, TUBB1, SRF, PICK1, NCAM2, SERPINA4, SOCS2, TSN, RAP1A, HRH3, MYL1
Column: srep17386-s2.xls-S4-Unnamed_42
Caption: Supplementary Tables

Genes (58): GABRG2, SPTBN1, YARS1, PREPL, NECAP1, ST8SIA3, NMUR1, MYO16, FGFR2, TCF7L2, IGFBP4, MCL1, LRCH3, TTC17, PALLD, ITFG2, PPP2R3B, MSH6, PCCB, TFIP11, LOXL3, TEAD1, ZMIZ2, MRPS12, SP110, GLRX5, VNN2, SSR3, ZGPAT, PICALM, SERPINB4, PPP1R8, RAP1GAP, ST14, SNX6, WTAP, ZNF426, SAMHD1, STX18, RPLP1, YTHDC2, ILF3, TPP2, OTUB2, HSF2BP, NCLN, PCDH7, PACSIN3, SGK1, MYO1E, SMARCA5, PPOX, UBA3, PPM1A, PSENEN, TLX1, IQGAP1, PAK1
Column: srep17386-s2.xls-S4-Unnamed_43
Caption: Supplementary Tables

Genes (56): TTC4, P4HB, STYXL1, HSPA5, ZC3H4, NSL1, PHB1, TAL1, TUBD1, TBC1D5, PCOLCE, RALBP1, PHC2, RASGRP2, NOTCH3, LIF, IMMT, COXFA4, TM7SF2, MEX3D, MAP3K14, ZMIZ2, PRMT5, LDLR, SIGLEC6, NKX2-1, NDEL1, SMS, TESC, PRKRIP1, MVD, TNFAIP3, ZNF646, PTGES, FGFR3, GFI1, WNT5A, ZMYM4, MAP3K5, ZMYM5, JUND, PRMT3, SNAPC3, SREBF2, TWIST1, MUTYH, RPLP2, PIK3CA, PRCC, GRHL2, PCSK6, TPT1, PLK1, SYNE1, SEC23A, SOD3
Column: srep17386-s2.xls-S4-Unnamed_44
Caption: Supplementary Tables

Genes (55): ZNF747, TMCO1, MYBPC3, TNFRSF21, UGP2, GLRA2, NEB, SIRPB1, NUP42, TESK2, RABGGTB, SEC24A, PROC, COXFA4L2, PUM3, ZNF484, NRXN3, RPS10, PLK2, ZFHX3, PTCD1, SCNN1A, MTR, FHOD1, ZNF652, NMU, HAMP, TNS1, TNFRSF1A, ZNF227, LIFR, POLR3E, IPCEF1, PDGFRB, SPIN1, VEGFA, HTR1A, MBD4, NBN, TBX5, RASIP1, PDCD6, SOCS3, TMBIM4, RNF14, SP3, ZNF512B, PIP5K1C, PSMA3, LIN28A, VARS1, PITX2, NPPB, PRDX6, TBX3
Column: srep17386-s2.xls-S4-Unnamed_45
Caption: Supplementary Tables

Genes (48): ZIC4, TMEM41B, TLE3, FLNB, NHEJ1, KRI1, PUS1, PAK6, PRMT2, ODAM, ODF2, SNAP25, TFPI, TRIB3, NIF3L1, POLR2J, PDLIM2, POP1, MBP, MAP2K6, JMJD6, HLA-DMA, TNS4, STAMBP, TFCP2L1, PSMA6, ZFPL1, TNK2, SPEN, RBM12, GNAO1, MYBPH, PRKDC, THPO, RHEB, NRBF2, LIG3, SNRPD1, RPS11, STK17B, MYLIP, PAH, PPM1A, PRRG2, UCHL3, PPP6C, RPRM, IER3
Column: srep17386-s2.xls-S4-Unnamed_46
Caption: Supplementary Tables

Genes (46): HLA-DPB1, RPS12, RBM7, PSD, LRBA, NLRP2, PCBP1, MED1, NET1, KIF14, PPM1F, MYH7, TPD52, OPRM1, TBCCD1, PDX1, RIN1, PDLIM3, PAF1, TTR, USP18, WNT7A, STX6, PSMD5, PHKB, RPL26L1, PRUNE1, PEX16, FZD5, IFNA2, RSBN1, POP7, PSMB2, YIPF6, TBX3, MARK1, TNRC6B, TSC22D1, SNRPE, SOHLH2, PRKAR1B, ZNF675, TLX1, RAB8A, GRIA2, LLGL2
Column: srep17386-s2.xls-S4-Unnamed_47
Caption: Supplementary Tables

Genes (44): RPH3AL, MADD, PSMB3, PAFAH1B3, EIPR1, TIMM22, SQSTM1, PREB, JADE3, ZBTB5, PSG2, HLA-DQA1, IGF2R, SCD, MED13L, OGG1, RAD23B, PEX19, GALNS, PDLIM7, KIF20A, PCDH8, PSMB4, TLX3, NCAM1, TAF5L, RAD23A, RDX, TSC1, WWOX, RPS13, LTBP2, MDC1, PTGER1, PCDH9, PPP1R14B, TDRD7, PIAS2, GRM1, ZNF253, SCAMP1, SPINK5, TRAK2, NOL3
Column: srep17386-s2.xls-S4-Unnamed_48
Caption: Supplementary Tables

Genes (43): MAP3K10, PCK1, RRAS2, STAP1, HLA-DQB1, PRR4, SERPINH1, OSBPL11, PSMD4, NDOR1, NR4A1, TAOK2, NSD2, PSMB5, KIF2C, HES1, SCO2, LUZP1, REXO2, PDCD5, IGSF1, TMBIM6, PGGT1B, UNC45A, SSBP1, MED18, TLN1, PEA15, RPS14, PYGL, PPCDC, RSL24D1, PRDX1, XPNPEP3, ZMIZ1, PEBP1, TSC2, MET, SERBP1, PTPRS, TRIM2, GGT1, PKMYT1
Column: srep17386-s2.xls-S4-Unnamed_49
Caption: Supplementary Tables

Genes (42): PRPF19, SLC25A1, RAB13, TRIB1, MKNK1, NLRP3, PPL, IL13, UCP2, SKP1, HIF3A, SEC61B, RRP1B, TRIM33, MAP2, USP36, RAB4A, SUPT7L, ZNF639, PSMB7, POU2AF1, PALB2, PMP22, THOC6, RRP9, PLEKHA4, TOR1A, GIT2, PEX3, PTPRN2, RNF126, HLA-DRA, MAP4K2, NRF1, SDF2L1, KNTC1, MTDH, PSMD12, PIM1, TCEA2, RPS15A, WSB2
Column: srep17386-s2.xls-S4-Unnamed_50
Caption: Supplementary Tables

Genes (42): PPP3CB, RAB26, HMOX1, NQO2, NCOA3, RTN3, UPK1B, HIVEP2, PILRB, YWHAE, ZIC1, RPS16, INA, NUCB2, TIA1, TRIM25, XPO7, PRR5, PCNA, PTCD3, SLC16A4, TGFB1, TAF11, MAP4K5, ZNF839, MYOF, GNPTAB, SLC2A3, SERP1, POLR2I, RABEP1, SEL1L, ZC3H12A, PROX1, POU4F2, KPNA1, MAPT, PLAUR, RWDD3, RARS1, RNF170, SASH3
Column: srep17386-s2.xls-S4-Unnamed_51
Caption: Supplementary Tables

Genes (39): PRP4K, TTC19, RAMP1, RPS18, TMX1, MLLT1, POLR3F, GRIA1, PPM1F, MEOX1, TAF10, PUS7, SEC23IP, NXPH3, HOXD10, YBX1, IQGAP2, RUFY1, PTCD1, RBM15, USP13, RAPGEF1, SMARCA5, NFAT5, PMEPA1, SDAD1, YWHAQ, ROM1, TAF12, NYNRIN, POFUT1, SMG5, PPP1R7, ITGB1BP2, SH2D3A, NRP1, KPNA2, RBMX, TGFBI
Column: srep17386-s2.xls-S4-Unnamed_52
Caption: Supplementary Tables

Genes (37): NELFE, NUTF2, SEPTIN7, TRMT61B, TGIF1, PANK4, TASP1, SP3, RUSC1, IRF8, PSG9, RPS6KB2, RAX, TTC3, POLE, ITIH2, SH3GL1, NKTR, SYTL2, SSBP1, PRRX1, YWHAZ, SF3A2, MPZL1, TAF13, PTPRC, PRG4, RPS19, OLFM1, MTHFS, PON2, LMNB1, HLF, RALGDS, HRH2, REL, RANGAP1
Column: srep17386-s2.xls-S4-Unnamed_53
Caption: Supplementary Tables

Genes (37): MVD, NCK1, PSMD11, PRMT8, TM7SF2, NR0B2, RINT1, RRP1, RELB, SIK3, LMNB2, RFX5, VIP, HP, RPIA, ISOC2, POLL, USPL1, SKIL, PPARG, SIRT7, RHBDF1, QKI, TMED10, HSPB6, OTUD7B, STOML2, PKIA, RPS2, PTPN14, TBCB, AFG2B, TAF5, KCTD20, ZFP36, SCFD1, OSMR
Column: srep17386-s2.xls-S4-Unnamed_54
Caption: Supplementary Tables

Genes (36): PAX1, HSPB8, NR1H2, SMARCE1, WNT1, TMX4, SMAD2, SSR1, TRAPPC6A, PAM, SLC25A20, RPL22, TNFAIP1, NCKIPSD, SLC12A9, RNPS1, NCKAP1, ZNF768, RAB30, RUNDC3A, RPS6KC1, SUPV3L1, RCN3, PPFIA3, PTPN4, ITGA2, QSOX1, KRT75, INPPL1, PKIG, SIVA1, MCM2, TAF7, PPP3CC, RPS21, S100A2
Column: srep17386-s2.xls-S4-Unnamed_55
Caption: Supplementary Tables

Genes (34): ID1, TAF9, MCM3, PSD3, NR1H3, WT1, RAB3GAP2, RRP8, SRP54, RSU1, RPS23, STK11, TNC, SLC38A3, RAB29, KCNH1, PCNT, TARS2, PIK3R5, WDR25, NDUFA5, TBL1XR1, RXFP3, SMNDC1, TTC28, NFS1, PMAIP1, SCYL3, PTPA, SMAD3, LHX3, RAB27A, RRP15, ITGA4
Column: srep17386-s2.xls-S4-Unnamed_56
Caption: Supplementary Tables

Genes (34): LIPC, NECAP1, VDAC2, PTP4A2, RAPGEF3, WWP2, TUBA4A, SETD1B, SEPTIN11, PDE4A, KHDRBS2, SEC13, SMAD4, RPS24, SOCS5, POR, THAP3, NR5A1, SET, RUVBL1, PLG, PTGIR, RAD52, STRN3, SNAPC2, STXBP2, NUCKS1, TBCA, TP53BP2, RAC1, S1PR2, MCM4, IL6ST, ITGAX
Column: srep17386-s2.xls-S4-Unnamed_57
Caption: Supplementary Tables

Genes (34): SF3B2, NPHP4, THG1L, SARS2, PBRM1, TSNAX, SLC7A11, TLK1, SVIL, KHK, RCC1L, RPS25, LPAR1, PTPN3, IRX5, MCM5, XRCC4, SCAMP3, NXPH3, SPAST, PFN2, RFC5, SMAD6, RBM34, RGS13, PSG5, SERPINF1, PYGB, SUPT16H, PPP3CA, USP6NL, SH2B1, SOX15, KCTD12
Column: srep17386-s2.xls-S4-Unnamed_58
Caption: Supplementary Tables

Genes (33): RIF1, ZNF3, NR1D2, RAB3D, SLC38A2, SF3B4, PXMP2, UTP6, SRBD1, PHGDH, LAPTM5, RPGR, SATB2, TM9SF1, SMAD7, TECR, SLC1A5, RPS26, TTC1, PFKM, MAG, MCM7, TMSB10, TUBD1, PAX7, CNOT9, SPAG16, CEP162, PXN, ANOS1, SFN, TES, RAD1
Column: srep17386-s2.xls-S4-Unnamed_59
Caption: Supplementary Tables

Genes (33): RAD50, RARG, SLC2A4RG, STMN3, TSGA10, SLC25A6, PI4K2A, SHC1, TBX4, WDR45B, RHOA, RAB11A, SEMA7A, SNAI2, PDCD1LG2, NT5M, SEC22B, TUBGCP5, ZNF484, UIMC1, MAP3K9, LCP1, ZC3H7A, KCNK3, SMURF2, RNF10, CENPU, SCAMP3, RPS28, TIMM13, TRMT61A, KRT23, PHF14
Column: srep17386-s2.xls-S4-Unnamed_60
Caption: Supplementary Tables

Genes (32): XBP1, SLC4A1AP, UBE2D3, UQCRH, SLC3A2, SNIP1, UBR5, SOX18, TCAP, RBM8A, ZSCAN31, RASA3, L1CAM, LIMK2, RAD51, MLH1, TAF1D, PLA2G15, TYK2, WEE1, RPS3, SIVA1, PDSS2, SGK2, OSBPL8, SEC16A, MTHFD2, SH3BP1, SMYD2, LGALS8, RPA2, PHF20
Column: srep17386-s2.xls-S4-Unnamed_61
Caption: Supplementary Tables

Genes (31): PIK3R1, SMYD3, LONP2, ZBTB20, SMPD1, LATS1, SND1, SH2D3C, SMARCA2, WASF2, LITAF, RPS3A, YIPF5, RASSF4, ZBTB35, PITPNC1, SNRNP70, SIX6, NCAPH, TYMP, RHOC, USP25, PLCB4, TAGLN, TRAM2, MSH4, TNFRSF13B, RPLP1, PAK4, SH3GL3, RAD51C
Column: srep17386-s2.xls-S4-Unnamed_62
Caption: Supplementary Tables

Genes (31): MAP3K12, PIP4K2C, RAD54L, TNNI2, MTHFR, SIM1, SOX9, ZNF23, PARD6A, ZNF587, TRAPPC4, S100A8, SRP9, NUCLEOLIN, ZBTB6, RND3, ZNF410, SIX3, STIM1, PPA1, SNX17, VIL1, ST8SIA2, LPXN, RPS4X, THBS2, TMBIM6, UBR2, LOXL2, PKN2, RS1
Column: srep17386-s2.xls-S4-Unnamed_63
Caption: Supplementary Tables

Genes (27): SSR2, METTL2B, PLCG1, TMEM11, SPG21, NMT1, RPS5, VPS35, PPARD, PBX2, ST6GALNAC2, PPP3CA, TBX21, SAT1, UBR4, RNPEP, SSRP1, S100A1, RAD9A, SOCS1, MTOR, TOP3B, LY86, THY1, STX4, MAOA, UBE4A
Column: srep17386-s2.xls-S4-Unnamed_64
Caption: Supplementary Tables

Genes (27): TNFAIP6, SLC38A12, MAP3K8, RAPGEFL1, ZNRD2, RPS6, STAMBP, UVRAG, OLA1, PRKAB2, S100A5, MXD3, SULT1E1, STOML1, TNFRSF10B, TBL3, UBXN6, PTK6, PCYT1B, LYZ, TRAF2, PRX, MRTFA, WDR1, SERPINB9, RPS27, SOHLH2
Column: srep17386-s2.xls-S4-Unnamed_65
Caption: Supplementary Tables

Genes (27): SPI1, SYN3, THOC6, MAFB, RPS6KA5, SVEP1, MYL1, PTPN1, VCP, RBBP8, TNFRSF8, PRPF40A, RPS7, PAICS, SENP3, SERTAD3, TOMM20, VPS11, STAT3, FASTKD4, ZBTB40, MYCBP, TRMT2A, MBIP, PELP1, PTTG1IP, TPM1
Column: srep17386-s2.xls-S4-Unnamed_66
Caption: Supplementary Tables

Genes (25): TBC1D1, TFB2M, RECQL4, RAB38, PIK3R2, MYO9B, YAP1, MDFI, PLK4, MAP7, RPS8, TRPM4, MYOZ3, TUBA1A, TOM1L2, TOX4, SPIB, RRAGB, PRRC1, PTPRN2, SIX2, TOMM22, STIP1, SERPINC1, TDRD1
Column: srep17386-s2.xls-S4-Unnamed_67
Caption: Supplementary Tables

Genes (25): SH2D4A, MAX, TP73, RALGPS1, RTN4, POLE3, TCTA, MYT1, TOMM40, RFC1, MGST2, NADSYN1, RPS9, TALDO1, RANBP10, SRPX, TGFA, PWP1, POLR1F, YRDC, POU2F2, XPO4, SIX6, TRAIP, TOR1AIP1
Column: srep17386-s2.xls-S4-Unnamed_68
Caption: Supplementary Tables

Genes (25): RFC2, NCR1, ZBP1, SEC24C, RBM4, PPAN, MLPH, PPP1R12B, TFPI2, TLX3, RAB11FIP2, VCAN, RAPGEF1, MCCC1, TUBGCP3, NAT9, SMPD3, ZNF155, TBC1D8, UBE2Q1, TSC2, TP53AIP1, TNFSF14, RPSA, SHH
Column: srep17386-s2.xls-S4-Unnamed_69
Caption: Supplementary Tables

Genes (25): NR2C1, SEMA3B, TNFSF18, UMPS, RBPJ, PPIL2, RRP12, RASA4, TGIF2, MSLN, TSPYL2, SNRPG, RMI1, ZBTB32, ZNF451, TCEA1, MFSD1, TP53BP2, RAB14, SLC12A3, TPD52L2, NEUROD2, RAN, ZEB1, UCP3
Column: srep17386-s2.xls-S4-Unnamed_70
Caption: Supplementary Tables

Genes (24): MGAT1, TM9SF2, URB2, TPST1, SAMD4A, NR2F6, SH3BGRL3, WDR11, RPL13, TRABD, RAP2A, SLC1A2, ZNF174, ZFPM2, RNF8, USP53, NRXN1, TTC1, KMT5A, SULT1E1, PRX, MUC1, RSL1D1, MACO1
Column: srep17386-s2.xls-S4-Unnamed_71
Caption: Supplementary Tables

Genes (22): TRIM38, UROS, RASA2, RYR1, RASSF1, NTSR1, SLC6A12, TUBA1A, ONECUT2, WASL, TRIM5, SHMT1, SUPT5H, SCEL, RPA1, SHCBP1, MNDA, TNPO1, ZNF276, TOB1, MYO10, WWC1
Column: srep17386-s2.xls-S4-Unnamed_72
Caption: Supplementary Tables

Genes (20): TRMT112, SLC9A7, URGCP, SDC1, UFC1, ONECUT1, WDR37, SLTM, TPRKB, USP21, SKP2, RBM12B, ZBTB7A, SEMA7A, OPRM1, RBM17, TACO1, NCALD, MPP1, SLC16A3
Column: srep17386-s2.xls-S4-Unnamed_73
Caption: Supplementary Tables

Genes (20): SMC4, RHOT1, SPN, ZFAND5, PASK, NEDD9, CCN4, SLC2A1, SMC1A, UBE2G2, MYD88, SGCA, UFSP2, VPS72, SEMA3C, TK1, OSGEP, RO60, WBP2, RHOBTB3
Column: srep17386-s2.xls-S4-Unnamed_74
Caption: Supplementary Tables

Genes (19): SORL1, UBXN1, TSNAX, SNRPA1, TBX1, YY1AP1, RIN1, UTP20, XRCC4, NKX2-1, RSRC1, TLE1, PARD6B, TAX1BP3, SERPINB1, PCYT1A, SH2D1A, ZBED5, MYO1F
Column: srep17386-s2.xls-S4-Unnamed_75
Caption: Supplementary Tables

Genes (18): TMPRSS3, NCF2, ZBTB11, PAX9, RNF126, TDP1, SMARCD1, UBA3, RXRB, SH3BP1, UTP3, WDR74, TCP11, PDCD2, SP100, DENND2B, ZNF334, NOP10
Column: srep17386-s2.xls-S4-Unnamed_76
Caption: Supplementary Tables

Genes (18): RNF141, SKAP1, NCKAP1L, SIAH1, TP53, ZBTB3, TBC1D8, ZNF33B, UBE2E3, WDR62, NPTX2, PDE3B, STAT6, PDLIM1, TGM1, YIF1A, SPRED2, TERF2
Column: srep17386-s2.xls-S4-Unnamed_77
Caption: Supplementary Tables

Genes (18): YIPF3, WDR82, THAP11, NINJ1, PEX5L, TPRKB, SYNPO, RNF167, YIPF2, SKAP2, ZDHHC4, STK17A, SLC9A8, OPTN, TPM3, PIGO, ZNF467, TIPARP
Column: srep17386-s2.xls-S4-Unnamed_78
Caption: Supplementary Tables

Genes (18): ZMYM2, STX12, TACC3, RNF216, TNNI1, PKLR, TRDMT1, TOR1B, PHACTR1, OSTF1, ZKSCAN5, TPM4, ZSCAN12, YTHDF2, NUPR1, SNX17, SNX27, ZC3H11A
Column: srep17386-s2.xls-S4-Unnamed_79
Caption: Supplementary Tables

Genes (17): ULBP2, ZNHIT3, OLR1, TUBB1, ZNF263, PHLDA1, PBLD, SEC14L2, TGFBR2, SPIN1, ZNF217, PPP5C, TP53BP1, ZMYM5, TMPO, SPTBN4, TUBB2A
Column: srep17386-s2.xls-S4-Unnamed_80
Caption: Supplementary Tables

Genes (15): PRM1, PGC, SIRT2, VGLL1, ZNF281, USP48, SRC, ZSCAN9, ORC3, TP53I3, TMEM43, PRDM13, SRPK2, ZFP64, TXNIP
Column: srep17386-s2.xls-S4-Unnamed_81
Caption: Supplementary Tables

Genes (13): TROAP, SSH1, UNG, SLC12A9, PLA2G10, P2RX4, ZNF8, SYNJ2, ZBTB7B, TXNRD1, PRSS21, PRPF18, VCL
Column: srep17386-s2.xls-S4-Unnamed_82
Caption: Supplementary Tables

Genes (11): PSG1, PIP4K2A, TBX19, STAM2, WRN, VPS37B, UPP1, RBM34, UBE2S, PLXNA2, STOM
Column: srep17386-s2.xls-S4-Unnamed_83
Caption: Supplementary Tables

Genes (11): REST, PPP1R13B, USO1, TPSAB1, STXBP3, PSG2, POU4F1, XK, XPC, TBL1X, UGGT1
Column: srep17386-s2.xls-S4-Unnamed_84
Caption: Supplementary Tables

Genes (11): TIPRL, SYNJ1, RGS11, VASP, VPS8, PPP2R5A, PSG9, YKT6, PSAP, XRCC3, TTBK2
Column: srep17386-s2.xls-S4-Unnamed_85
Caption: Supplementary Tables

Genes (10): XRCC5, NSD2, UGDH, RND2, TNPO1, PRUNE2, VPS41, TGFB3, PTPRN, PSME1
Column: srep17386-s2.xls-S4-Unnamed_86
Caption: Supplementary Tables

Genes (9): ZC3H11A, PTGS1, ZNF32, WNK1, RNGTT, TNPO3, RORB, THAP1, PTPN13
Column: srep17386-s2.xls-S4-Unnamed_87
Caption: Supplementary Tables

Genes (6): PYCARD, TRPC4AP, RPH3A, PXMP4, TOB2, RPGR
Column: srep17386-s2.xls-S4-Unnamed_88
Caption: Supplementary Tables

Genes (5): RGS10, RAP1GAP, TSC22D4, TPR, SCGB1D2
Column: srep17386-s2.xls-S4-Unnamed_89
Caption: Supplementary Tables

Genes (6): TSEN2, SCGN, RNASE1, RGS16, TRDMT1, SCN3B
Column: srep17386-s2.xls-S4-Unnamed_90
Caption: Supplementary Tables

Genes (6): ROGDI, SKIC3, SCN5A, RNASE6, UBXN4, SCNN1G
Column: srep17386-s2.xls-S4-Unnamed_91
Caption: Supplementary Tables

Genes (6): TUT1, VGLL4, RNF130, RPS6KB1, SHOX, SEMA4G
Column: srep17386-s2.xls-S4-Unnamed_92
Caption: Supplementary Tables

Genes (6): SECTM1, SDC4, SIRPB1, TXNRD2, WDR7, SEMA6A
Column: srep17386-s2.xls-S4-Unnamed_93
Caption: Supplementary Tables

Genes (6): SELENBP1, SDCBP, SIRT4, SERPINB13, WIPI2, UBE2B
Column: srep17386-s2.xls-S4-Unnamed_94
Caption: Supplementary Tables

Genes (6): SELPLG, UBOX5, ZBTB38, SLC11A2, SERPINA3, SERPINB2
Column: srep17386-s2.xls-S4-Unnamed_95
Caption: Supplementary Tables

Genes (6): UBTF, SERPINB9, SERPIND1, ZC3HAV1, SERPINB8, SLC4A1
Column: srep17386-s2.xls-S4-Unnamed_96
Caption: Supplementary Tables

Genes (6): SIM1, UNC5B, SH3GLB1, SLC4A4, ZNF226, SLC1A3
Column: srep17386-s2.xls-S4-Unnamed_97
Caption: Supplementary Tables

Genes (6): SIX1, VCPIP1, ZNF292, SLC8A2, SLC4A8, SIM2
Column: srep17386-s2.xls-S4-Unnamed_98
Caption: Supplementary Tables

Genes (6): SIX3, ZNF408, VEZT, SLC7A7, SLPI, SPART
Column: srep17386-s2.xls-S4-Unnamed_99
Caption: Supplementary Tables

Genes (6): SPI1, SPHK1, ZNF587, SLC12A6, SPTA1, VPS13A
Column: srep17386-s2.xls-S4-Unnamed_100
Caption: Supplementary Tables

Genes (5): STIM1, SRGN, ZER1, STX17, SNAI1
Column: srep17386-s2.xls-S4-Unnamed_101
Caption: Supplementary Tables

Genes (5): TNS2, ZNF219, SSBP2, SYNM, SULT2A1
Column: srep17386-s2.xls-S4-Unnamed_102
Caption: Supplementary Tables

Genes (5): ZNF335, TACC2, SYN1, TFEC, SSBP3
Column: srep17386-s2.xls-S4-Unnamed_103
Caption: Supplementary Tables

Genes (163): SMIM14, ALS2CL, ADAR, ALAS1, CCDC88A, ABCC5, AOC3, ACAT2, ARL4D, ADNP2, CHRNB2, CAPNS1, ADIPOR1, AKR1A1, DDX50, AP4S1, ANXA3, ABCD3, ACIN1, ACAD9, ATMIN, ARHGAP15, BCL6, AP4M1, AATF, ACTR3, AURKAIP1, AGTRAP, ACOT13, ENSA, B2M, BCAS2, AKT1S1, ABL1, AKAP8L, ABCE1, ACVRL1, ACTR5, ACTB, ACTR1A, CAPN2, ABLIM1, ARIH1, ADNP, MYG1, ANKRD27, ATP6V0C, BBLN, GFRA1, ACTN4, ADM, BCCIP, ABHD5, ADD1, ABL2, B3GAT3, ALB, ARHGAP9, CA9, PSMA1, DCAF11, ARMC6, AIP, AEBP2, ADRB2, BMAL2, AFF3, ACADSB, AARS2, ARFRP1, AKAP8, AGAP1, CPSF1, ADAMTS1, ABI3, AKTIP, ACACA, ABCF1, ABT1, CD36, BCKDHA, BANK1, BLCAP, AGR2, ANAPC1, ADIPOQ, AKAP13, ACTR2, CDK13, APLP2, ACSL4, BCL2, ACAN, ADORA1, CARHSP1, ABLIM2, ATXN7, DPF1, ANKRD22, CIAO1, AP1S2, ABAT, ARID5A, DICER1, APOL2, ABCB6, ACTL6A, AP3M1, AAMP, ATG2B, ARHGEF10L, ADAMTS5, ANAPC10, ADPGK, B9D1, ASB2, ABCF3, ARL2, ARHGAP24, BTK, ARRDC1, ARPP19, ARFIP2, ALAD, ABCG1, A2M, BZW1, ADAM9, AXL, ARRDC3, ARID3B, CBFA2T2, ACADVL, ALDOC, ASPA, ACVR1C, ACVR1, AP1G1, ADRM1, AP2A1, ARL6IP1, ACTC1, AAGAB, ABHD10, AFF4, ABLIM3, AARS1, AP3B1, ACAD8, AFF1, AHSA1, BCL10, ACE, AHCYL1, ASPM, ACOT8, ACOX1, ABR, BCAT1, AAK1, ARFGAP3, AGTPBP1, AHNAK
Column: srep17386-s2.xls-S5-Unnamed_3
Caption: Supplementary Tables

Genes (171): CEP152, CSNK2A1, AQR, CD2BP2, CLSTN3, C1GALT1, ASL, CD33, ATP6V0D1, APEX1, ASH2L, BCL2A1, ACTL6B, ASB6, APPBP2, CCNB1, ATRN, CDKN2A, ACVR1C, B3GNT2, AP2A2, BSG, ARHGEF18, CRIP2, ALDH6A1, ANKRD6, ACP5, ANK3, HMG20B, AMOTL2, ASAP2, ARID5A, AP4B1, AIFM1, CC2D1A, DAPK3, CALR, AGRN, ARK2N, DYNC2H1, KRT17, APC, BIN2, ARFRP1, ANTXR1, ARAF, CYBC1, FRG1, CEMIP, ANLN, ABCC3, ATF6, AKT2, ANKRD13A, AFG3L2, ANKS1A, AP1G2, AK2, AVEN, ARRB1, CDK7, CHCHD2, ABTB2, ACSL3, C1R, CEACAM5, APBB1IP, CA11, CGGBP1, ASS1, ABHD5, ADIPOR2, APBB2, APBA3, FAT4, ANAPC1, ADAR, ADIPOR1, ADAM10, AHI1, CCDC174, AGPAT1, AGGF1, BST2, BANF1, ARHGDIB, CADPS2, ACTG1, ACD, CCDC6, IFITM1, AHR, ASPSCR1, ARPC1A, ASMTL, AKR1C1, ADARB2, CCNDBP1, ATP6V1C1, COX7A2, GPR108, CHFR, ANAPC7, C18orf32, AHCYL2, ATE1, CCDC97, DDR1, ARHGDIA, BPGM, ARFGAP3, ERRFI1, YBX3, BEST1, CDH11, CAPN7, ABCA6, DDOST, BLOC1S1, ANXA2, AATF, BLNK, ALG9, ADAM15, ACP1, AMPD3, BCAT2, TMEM263, ALOX5AP, CORO7, ADI1, BIN1, ACSM3, AZGP1, RTF2, JMJD1C, ATP5IF1, EMX1, CAND1, AMD1, ADARB1, CA12, ANP32E, AGR2, MID1IP1, APPL2, NPM1, AKAP8, ARHGAP27, BCR, ACTR8, CMKLR1, ADD2, BAG3, MTRES1, CHCHD4, PSMA2, AGFG1, ADRA2A, BAZ1B, AFTPH, ALDH16A1, ADPRS, AGPS, BRD8, AGO1, CCN2, ANKRD27, REX1BD, AZIN1, BSCL2
Column: srep17386-s2.xls-S5-Unnamed_4
Caption: Supplementary Tables

Genes (168): C1S, CENPN, AGT, CP, ARID4B, ARHGDIB, MON1B, DCLK1, APC2, TRAPPC14, CHIC2, NAB1, CAMK2N1, ARAP1, BHLHE41, DUSP1, GATD3, ATL1, ACAP3, CBL, TMEM259, EID1, AMIGO2, CDK1, BRAP, ARL4A, CSTF2T, CFLAR, AKIRIN2, HSPB2, AKAP11, CCT8, ATP6AP1, ATF1, DVL1, ETV7, ADSS2, ARFGAP3, GTPBP3, EEF1G, EEF2, DYNLT3, ANAPC11, CDC73, RASA2, GIPC2, ADCY7, CEP55, DBF4, ANGPT2, HEXB, BAIAP2L1, C10orf88, BMP7, AIFM2, LRCH4, BRF2, CAMLG, PSMA3, ATP5ME, AGR3, ATXN1, DDX21, ARRB2, CRTC1, DBI, SPDL1, ARHGAP4, IFITM3, CLIC4, APP, ASAH1, COA6, NRP1, ERCC2, CASP1, CREBZF, ARID5B, RIGI, ASXL1, ANXA6, IGF2R, ATF3, ARHGEF17, ARL5A, CARD8, ADD1, AP2B1, CCHCR1, CNN1, AEBP2, CLPTM1L, DAGLB, CREB3L2, ACSS2, DDX23, CCNI, C1orf52, ABI2, AHCY, GRK2, EHF, CCL4, AGO2, APRT, KDM3B, CCL28, ARHGAP1, ARF4, BLVRB, APOC1, COASY, APTX, ALDOA, EBF2, BAMBI, CDT1, GET3, ARL8B, ACTR1B, HAAO, ATG9A, CCDC86, DCTPP1, CCNB1IP1, ACVR2B, CXCR4, CD53, AURKA, CDKN2A, AIP, CDH15, CCDC88B, C1QBP, CDK5RAP3, MAD1L1, ATF6B, DEXI, DDX20, LAMA3, ARPC5L, ANGPTL4, APBB3, ARPC5, ASCC2, CCT3, DNAJC14, CASP4, KATNBL1, ARHGAP15, ARID4A, ANXA3, BRMS1, ANKRD12, AHCTF1, DOCK5, BBS4, AKR1C2, AIMP2, DPP7, COPE, HDHD5, AP4E1, MGME1, C19orf25, FECH, GOSR2, BAK1
Column: srep17386-s2.xls-S5-Unnamed_5
Caption: Supplementary Tables

Paper: PMC4671005 (part 4 of 8)
